Paper: PMC9297641 (part 26 of 92)
Source: Rummagene, which extracts columns of genes from supplementary tables. Genes are given as human symbols even where the study used another organism, and not in the table's order.

Column: 12920_2022_1306_MOESM3_ESM.xlsx-GO_gene_sets_used_in_the_GSEA-Unnamed_66
Caption: Additional file 3. GO and KEGG gene sets used in the GSEA
Genes (1845): RECQL, CNOT1, ARHGEF18, FOXP3, PABPC1, RRAS2, TBCD, TAP2, PDE1B, KCNK6, HTR1A, KIFAP3, LRP5, TUBB8, UBC, MGST2, CTSG, IRX1, SOX10, SNCA, IRF2BP2, STX16, GBA1, SCAMP5, STAT2, RBP2, CROT, MCFD2, CHAC1, POLG, VGLL2, CLASP2, SMARCD3, SNW1, EVC, CLPB, TNNI3, VPS33A, TBL1XR1, TAL1, BIN3, ERGIC1, SNAP25, IQSEC1, IRAK2, HDAC4, RPS24, SLCO1B1, ECM1, SPHK2, SLAMF8, TTR, PRKAG2, ATCAY, RAD52, IL10RA, CDKN1C, PINX1, CHMP5, ATP6V1B2, NDUFA1, PSME2, GSTM1, LAP3, PPP1R9B, GUCA1B, GSK3B, ANGPT1, FOXJ2, GCH1, USP7, PTCD1, SAMSN1, COASY, TOLLIP, RAD21, ZBTB7B, ZNF462, MYOD1, VIL1, SHARPIN, DNMT3L, BAZ1B, NDUFB11, OXSR1, ATP7A, MADCAM1, ARX, UQCRC1, SETMAR, SLC18A2, ZNF81, CDKL5, GATA1, ALOXE3, HECW2, LTBP3, PCK2, PDE6A, DNASE1L3, OXCT1, HLA-DQB1, AMZ2, RIOK3, RPS15A, SQSTM1, ACP5, EHD3, P2RX4, SMAD3, CTR9, ABL1, FETUB, NCALD, PDGFB, ATP1B1, GPC3, DPH1, ARL8A, SLC12A9, NLGN2, GDF15, CCNF, CTDP1, CYP2A13, PLXND1, WDFY3, MYO1G, PRKACA, POU4F1, PLOD3, DHCR7, SS18, TSC2, FGF23, DHX15, TIMM22, MRPL36, MSH2, STMN1, G6PD, TRPV4, PLA2G2A, ONECUT1, BMP6, RPL3, SLC44A1, PTK6, KCTD17, STK39, CASP10, TG, EHMT1, FGF2, USH2A, CYP17A1, DARS2, LDB2, CCND1, POLR2A, KCNB1, CYFIP2, SET, ALDOA, EME1, IDH3B, DUSP11, CHAF1B, EIF5A2, GATAD1, RNF8, HBA2, BTK, GNB1, IDI1, PNMT, ATP6V0A2, SLC26A2, PRMT2, SPN, STOX1, CBL, ARIH1, TBL1X, GPI, HFE, GPS2, XPO1, CDK5RAP1, EN1, SMAD2, IL4, NEK2, TSGA10IP, LRRC8A, FOLR1, BCL11B, ITGA4, HIF1A, PSMB8, MME, ROCK2, MYO1B, IL6, FGF1, ALG9, TFG, IL1B, ITGB5, TERT, SOX18, CPS1, GAA, TRAM1, FANCE, SDHD, RAB33B, SLC25A11, MTM1, DPYD, C3, GNB5, NKX2-6, EIF4E, ELOVL5, ARF1, ARSA, POU2AF1, GPR35, DNM2, NME1, ACOX1, SETBP1, AUTS2, F8, CX3CR1, CHN1, ELF1, MAP1LC3A, TFRC, CAMSAP1, GTPBP1, GABRD, ABT1, PPARD, GMPPB, PNN, SGSH, AMACR, RPS28, GORASP2, PSMA4, CNOT6L, CCNA2, RASGRP1, MEGF8, ICAM1, TLR4, MX1, MAP3K7, LIG4, CHEK2, PSMA5, HCN4, RPL4, MTR, BBS7, CD209, ATP2B1, HSF1, POFUT1, ERCC5, PRMT7, CTNND1, DUSP16, LSM5, PRX, ADRA1A, LPL, F7, SHOX2, RLF, TRIM21, DLG4, SOD1, CLCN2, VPS13B, PAQR3, CPSF3, MYD88, NEDD1, RPA3, SMPD1, LINS1, EFHC2, GMFG, SLC38A6, PSPH, ERC1, GPR3, ZMPSTE24, CSTF2T, PSMD11, NBR1, LGALS3, GFRA2, RAD51, JUP, PSAP, BCAT2, SRF, GLI1, B4GALT6, AP1S2, SLC10A2, SESTD1, JAK3, BMP7, NF2, PDYN, ARF6, GPR149, VAMP2, FCGR1A, RAC1, TNFAIP1, TSPAN17, NUB1, TNFSF15, LCN1, DNMT1, RFC5, NAP1L4, HIGD2A, EXOSC2, WNK1, TAF9, NARS2, ISYNA1, MYOT, EGR1, SNRPN, ATR, IRF5, CNOT6, SERPINI1, SMARCC2, ACTB, RTP2, CDC42, MYLK, RB1, KIF5C, OR4S1, CALM1, MITF, SLC1A2, ASXL1, FOXF1, ARL2, PMP22, NDUFA12, CLEC3B, GNL3, NFIB, PREPL, ITM2A, APOL4, SKI, XYLT2, SAMHD1, TPH1, SRC, HLCS, PUM1, NOS3, FLNB, B4GALT3, STAT5A, CD274, IL7R, SYTL4, DNAI2, SLC27A1, VPS13D, HLA-E, FRMD4A, LBR, CLSTN2, ZIC2, MYH3, COX5A, OBSL1, GPX1, HTRA2, PCBP4, OXCT2, CCDC47, SETDB1, DPF2, TBX21, TMEM39A, CDT1, OPA3, CD99, C1R, LAMA5, SMARCC1, VAMP1, ATP2C1, HSD3B7, ACTN2, ATP1B4, SGCG, PHF2, KCTD7, SYMPK, UBE2N, PLK4, FGF18, CD36, VRK1, DSC2, ARFGAP3, BAX, FOXE3, NSMCE1, RAD51C, PRKCD, STXBP1, CD80, PTPN11, KCNJ2, NAGS, DMXL1, ASB3, ITGB2, SLC22A13, TRIP13, MTMR2, ACY1, IFT54, SMARCAL1, SLC30A10, MORC2, CTNNBIP1, TCEA1, TRIM46, PIK3C2A, SNX5, NOTCH1, TJP2, EPHB2, NFYB, ATP6AP1, ESR2, SMARCE1, ADORA2A, PAXIP1, IFT74, MMACHC, RPS7, ALDH1A2, AGA, ANXA6, GRIA3, SNX13, SMN1, MRAS, CCL21, ACVR1, DNM3, ITGA2, AFAP1L2, PIM1, SLC41A1, CELSR3, RPL3L, NLK, CLCC1, COG4, LDB3, GDNF, SLC45A4, SPATA7, TIPE3, HLA-B, TIAM1, ACAT1, DCC, SCN9A, PSMC3IP, MYO10, DDI2, ENPP4, L1CAM, NPM1, IL4R, CREB1, DOCK1, CCRL2, SCNN1B, BLM, SMCHD1, NLRP1, PAWR, TMEM67, SMAD6, GSN, TARDBP, KCNIP2, PIGL, UQCRH, DPM2, GALC, OLR1, BSG, PFKM, SPRY4, SBF2, C14orf39, SHMT2, CTSS, RAB30, PIK3CD, TPT1, EGFR, RIGI, NDUFA10, PRDM14, PYCR2, PKIB, COL7A1, CNTNAP1, CYP2U1, ZDHHC23, KCNQ2, PMM2, RGPD1, SFRP1, SCN5A, SRPK1, DLG3, NPC1L1, TNNT2, SYNE2, PLAA, GDI1, RAD23A, ACVR1B, MED28, KRT18, HMGCS2, APP, RHBDD3, TRIP11, DDOST, MTHFR, NUMA1, CHAT, EGR2, RARRES2, CYP4F11, PICALM, BCL9, HPS3, MYO9A, BMP5, MAN2B1, TFAP4, RHOBTB2, CDH2, MYC, PNKP, IGLL1, POLD4, ANKH, PSEN1, UBE2A, PDCD5, DAXX, PHACTR2, SLC25A13, ITGA6, MAP3K5, PSD3, USP9X, ATG3, PLCL1, PDK4, SPA17, CNOT7, BRSK2, MAPK1, FOXP1, PEX5, PCSK9, PTPRC, SMURF1, CLN8, EIF2AK2, TCP1, DAZ2, CSH1, ZFP36, MRPL39, PIGN, AXL, GHRL, NFIA, CD1E, DCHS1, KISS1R, LRPPRC, NCOA1, KLHDC8B, MRPS22, RAN, NRAS, CFLAR, PEX3, NUP107, PABPN1, NF1, MMP1, SMG1, PPP1R15B, CRTC2, MYO5C, RUSC2, PHACTR1, NCSTN, FTO, PYGL, IFNA7, CDK5R1, DCTD, KCNAB3, RPL31, ETV2, LMNB2, YWHAE, SHH, RUNX2, NPHP4, CCDC8, KIF13A, MAP3K4, ITGB1, PKLR, DUSP1, SIM1, TMSB4X, PKD2, SCYL2, NDUFB8, TUBB3, SEMA5B, POLR1B, LAT, CRK, GCHFR, NUP98, CYP4F3, NDUFS3, KCNK9, EIF2S2, CHPF, FANCL, PSMB3, SNX17, CACNG8, FECH, FGFRL1, ENPP1, CNBP, TSEN2, SEC24D, STX7, DLD, B4GALT5, SIRT2, USP28, MCM4, ADAMTS4, PSMD4, HIVEP2, SLC6A4, PPP1R14A, TRIO, SLC9A2, SEH1L, NDUFB5, CFAP418, FGR, DYRK1B, IFT88, ERCC6, MAP2K1, SIPA1L3, MDK, E2F7, ZNF91, FZD2, LIMS1, ANKRD11, NDUFAB1, POFUT3, FCER1G, CHMP4A, WRN, FPGS, MAB21L1, SLC9A4, CDC6, CD58, PRICKLE2, RRAS, CA2, SDHA, HPGD, TNFSF9, PRKCZ, SEMA4A, SSTR3, DAPK1, RNASEH2A, RUNX3, FZR1, TFAM, WAC, WT1, SCFD1, AGTPBP1, PRDX2, DCTN1, LTF, RGN, RPS27A, CHRNA9, HMGB1, TNIP2, SLC39A10, MASP1, MALT1, CSNK1D, RPS4X, IKBKB, KCNJ5, COX6B1, PPEF1, PLD1, AIRE, NUP188, PLCB4, CLN6, NRG1, PTPRG, RAP1A, SCARB2, UBR1, DLX3, PEX6, TNMD, NUDT14, RIPK2, CDC16, WDR59, NOVA2, ALK, SUCNR1, WDR48, LIF, RNF31, WNT2, PAK1, SUDS3, CACYBP, HSPB1, TWIST1, MTPN, TULP3, PTTG1, ABCC9, MS4A1, ACSL3, HINT1, GOLGA8B, EIF5A, LEP, AHI1, HELB, NUP43, EXOC1, CUEDC2, SDHB, NUP85, VASP, EFEMP2, ARL13B, MCM3, CD86, SCYL1, ITGB3, NSUN5, ANK3, SDHC, AOC3, PDE4B, LMBR1, CSNK2B, CPT1C, HESX1, XRN1, PDHX, OGT, MAP3K1, NTRK3, ERGIC3, SERPINB7, EDN1, PDE6B, GAB2, KRTAP5-7, SLC19A2, SLC5A5, CTCF, PURA, ATP1A1, GLB1, DLL1, OPRM1, CXCL9, ARMCX3, RHOT1, SLC6A2, CTSB, PEPD, LAMB3, WIPF1, ITGA7, HMOX1, BRCA1, FLNA, PIK3CA, SOX4, COQ9, CCT6A, DYNLL1, NOG, MDN1, RAB8A, MAP1B, VPS8, SREBF2, TTK, MED12, MTA2, LRRTM2, AOAH, UBE2G2, FGF13, COPS3, IFNG, ATP6V0A1, IFIT2, ZP3, ITGA5, RABEP2, NIPBL, PYCR1, SLC1A3, FAM111A, TNF, LAPTM4B, YY1, RYR2, DNAJA1, IL33, PRKAG1, SMYD3, IBTK, IFT172, TP53BP1, SOAT1, POLR1D, TBCA, DDO, SPO11, SYK, NUP205, OXTR, EBP, RP9, RARG, IFNA14, AP4M1, MKS1, SP3, TCF20, UBE3A, LRP12, TBL2, GRIP2, GNS, XRCC6, SMPD2, PLP1, RHOG, KLRC4, C1QA, EIF2S3, UNG, SERP1, TSEN54, ZNF675, OSBPL2, ARHGDIB, PYCARD, SLC25A22, FBP1, GGCX, ZNF502, ANAPC7, DYNC2H1, REST, EPAS1, CFC1, ARL6IP1, PLA2G2E, TNFRSF13B, TPM1, OR2B6, LAMP3, NTNG1, RBL2, CHSY1, ADAMTSL2, PRKDC, COL6A3, TGIF1, JAM2, TIAM2, ING4, TBXAS1, BCL2, AVP, ASPM, PPP2R2A, PEX14, IFT81, PPID, RCBTB1, CTBP2, ACTN4, CLEC1B, TRAIP, TSC1, ACAD8, LAMP2, HSPA1A, FKBP1A, COQ2, GGA1, GPR101, CCL20, ELN, CCL19, ENG, HCLS1, COL1A2, NPPC, SMARCA4, CACNA1A, TFDP1, RAB23, MR1, EREG, DACT1, CBX4, PSMB9, PHLDB2, HDAC6, CLEC7A, FBLN5, DVL3, CCL8, LYN, LMNA, PDCD4, AURKA, MAGEL2, ITPK1, HSPA5, PSMD2, CYCS, PSMD10, RBM8A, BDKRB1, DICER1, SLC38A5, RET, KIT, NR2F2, TRAK1, MARS2, PDIK1L, GGPS1, RPS26, P2RX2, VPS4A, PRDM9, CHRNG, MTBP, COL9A1, HPS6, PEX16, PHKA2, TRIM32, CPT2, TPI1, XPC, BAG4, EGLN1, BLMH, CNOT3, GPAA1, ATP6V0B, ARRB2, AIF1, FGF20, SLC16A2, PCCB, PAX7, MAPK8IP3, IL22RA1, SMARCA2, SCN1B, PTPN2, POMGNT1, GSTM2, MDFIC, KRTAP10-10, BID, NGLY1, TGFBR1, SPAG9, CYBB, AMIGO3, PTEN, LCP1, DSP, CEP290, PANK2, NOS1, DSCAM, HLA-DQA2, RBM4, PSMA2, SARS2, HAVCR2, CHORDC1, SLC8A2, CALR, BAG3, HS6ST1, KIF1B, SLC16A13, SPTBN5, IL7, SACS, DDIT3, JUN, PSMA7, CPSF1, TXNRD1, STX1A, G6PC1, AGMAT, RNF13, MAPK8IP2, LAS1L, PLOD1, THOC2, KCNK3, ARHGEF10, BMPR1A, NRL, COL4A1, EGF, ITGB4, PIN1, ABHD4, NEK8, BCL6, EP300, DDX1, HCN1, GNPTAB, CRB1, NT5E, CHST3, TRIM62, HMGB2, GFPT1, DONSON, STXBP2, HUWE1, SMO, SLC4A11, CTNNA2, TRPC6, BDKRB2, TEK, MAP6D1, HIRA, NPHS2, PHIP, SLC22A6, MAOB, HOXD13, CAT, KCNJ13, RSAD2, MSH5, GATA4, MGMT, ACACA, TTN, SMARCD1, RAF1, PGAP1, ATXN1, PAX1, IGF1, SART1, PARS2, PIGR, TRAF7, OPA1, SYCE1, ITGAM, ESR1, SERPING1, STEAP3, HAO2, GFI1, HPN, SIL1, MYCN, TUBA1A, TTC8, CTSK, ILDR1, COG7, PTAFR, THBS1, KCNN3, XRCC4, SOS1, SERPINA4, AKT3, RTN4, CHD7, S100A10, ATP6V0C, DOK1, CYP4A11, TTBK2, TBC1D9B, NDUFS7, GIT1, RPS12, ATP2A2, GHSR, MRPL14, MIA3, PEX12, ABCD2, FBN1, SYT7, ATG4B, RPS3, MBTPS2, PALS1, PPP2R1A, UPF3B, CYP19A1, MEF2C, PMPCA, TRIM65, RAB18, IMPG2, GABRP, GPC4, CLSTN1, WIPI2, TSNAX, SLC39A14, CTSD, MRPS34, GRIN1, RNF20, COL5A1, GNAO1, SLC3A1, ADNP, XYLT1, CCL14, NIN, PSAT1, PTK7, APOBEC3C, ITGA2B, RBMX2, SLC17A5, TRIAP1, HIPK2, FASLG, DPY19L2, DISC1, CAV1, FARS2, CCNE1, ERN1, SLC12A6, POLR3A, ALDH3B1, GTF2A2, IL12RB1, RUNX1, SLC39A13, KLRK1, ARF3, IRGM, MAP2, WRNIP1, IDE, GUF1, PRMT1, CLCN7, SERINC5, DYRK1A, NUP54, CANT1, NUP88, TGFBR2, VPS41, ROCK1, SFRP2, ASCL1, MIF, DYSF, GTF2H5, GPAM, SLCO2A1, NSFL1C, C4A, PSMA3, SMC3, EXOSC3, LGALS1, AP4E1, ARHGEF2, COL12A1, PTPN5, INVS, BBC3, POMT2, DPM3, CARD11, PDHA1, SCNN1G, ABCA2, USP47, DNAL1, TCF12, HOXA4, TMEM100, TNFRSF10B, TBC1D20, FLT4, SIPA1L1, ACAA1, WWC3, CNTNAP2, PTN, AP3M1, KCNK4, NOTUM, LY6H, PRDX6, PPP1R9A, NPFF, SSR4, IL12A, DUS1L, STAG2, MCC, EEF1B2, TOP2A, CD4, GBE1, GNAI2, AQP2, DNAI1, PEX10, RERE, USP44, CEP164, GP1BB, CTLA4, PPP2R3C, GSTO1, PHB1, PKP2, CORO1B, PPARG, BTD, LIMK1, USP42, TPX2, INSR, MEF2A, SUMO2, ANAPC1, POMT1, GRIN2A, ATG5, UBE2B, ODC1, CACNG1, ELMOD2, SASS6, RASSF2, NEFH, EXT2, RYK, RHOB, ADORA3, OPRD1, ALOX15, TDRD7, KNTC1, ISL1, BCL3, SLC13A1, AHSG, TNKS, GCDH, PERP, ITGAV, UACA, PDGFRB, SPTY2D1, CXCL3, SLC35D1, FBXO4, DERL1, CASP9, KRT17, ATP6V1E2, PNPLA2, DAG1, DLX4, CCNC, BMP2, FOLR2, ACTG2, UROS, PPP1R1B, PDK1, BAP1, SUMO4, SCP2, STT3B, GPC1, ICA1, IRS2, CLASP1, HAP1, SCNN1A, HLA-DRB1, MYCBP2, B3GALNT2, VGF, C1RL, OPCML, TRIT1, EDNRB, ZDHHC7, IGF1R, FAT4, PIK3R2, RPS27L, PMS2, SLC2A9, RPS29, PSMC3, BCL11A, ERLIN2, FBXW7, POT1, CDK5RAP2, ANKZF1, RDH5, KCNH6, S100A8, ATG12, LEPR, COL11A2, BCKDHB, EPHA1, FXYD7, KCNA6, RPL36A, PLSCR2, TMC8, PTGER4, WIPI1, SLC39A12, DRD3, SMARCAD1, MEN1, SLC30A8, EWSR1, SCN3A, CHCHD5, ADRA2A, HOXC13, NFKB2, NEFL, JUND, SYT12, RALGPS2, LAMA1, EIF2AK4, POLE3, TFAP2A, PTDSS1, DUOX1, KCNN4, FBXO31, NTRK1, NEDD4L, SRCAP, MTAP, PINK1, CAD, AHCY, CTSH, CCNT1, SLC25A1, ABCE1, RAB11FIP5, RAB11A, MRPS28, MAFB, FBXO7, PACS1, IGFBP2, NNT, GRIN2B, KIF5A, NCOR1, SLC25A3, TPM2, TGFA, CSF1R, FES, IRF7, FOXC2, FYN, VAC14, RPL18, CTTN, EZH2, F11R, SP1, TRPS1, TREM2, TRMT5, GABRA2, NKAP, MYH11, CCL3, MPV17, NCOA4, OR8H1, DHRS3, HACE1, MAP2K5, IRF4, SLC18A1, CST3, ATP8B1, AURKB, AGRN, HTRA1, KL, DAB2, TUBB2B, MRPL40, MYCBP, DBN1, ARRB1, DNAJA4, UBE2T, BMPR2, TUBB, FZD6, POR, EPB41, PAX2, FCF1, DNASE2, OCRL, NFASC, KCTD3, PLXNA2, GSTA2, GYG1, DAZAP1, SHQ1, CCL7, LMX1B, CASP8, VEGFA, SLC4A7, TFIP11, ASAH2, PIGZ, VPS4B, GAMT, SOAT2, TOP3A, RHBDD2, CALCA, PSMB5, HADHA, TUBG1, INS, AGL, ORMDL1, PDSS2, MSH3, PIP5K1C, HAAO, MYO9B, EEF1A2, TRPV1, FYTTD1, CAMK2D, VDR, ETHE1, MYO1C, GPRASP3, NDUFS2, ADAR, EIF2B2, NSL1, SLC6A9, OVOL2, SAMD7, ARG1, INHBB, UMPS, NDUFA9, SWAP70, MAD2L2, CD247, EHHADH, FGA, OR2M4, IQSEC3, BRAF, DHX9, SMOX, CTNNB1, BIN1, PRKCE, WNT10A, FOXJ1, NDFIP2, DGKD, COG1, POLR3K, SLCO4C1, BBS2, DEFB1, FTH1, PML, COX15, TRPV6, PSMC6, GPR143, OR5K1, IDS, SLC7A7, KRTAP10-6, EVL, CCL2, COL2A1, SNAP23, EMD, ACTN1, PLA2G6, VPS36, PRM3, PPP3CC, LDB1, PDE4D, C1QBP, MINPP1, EXT1, ATRX, RPS15, CREBBP, PLK1, AKT1, PROKR2, MT1G, IQSEC2, HRAS, PLCG2, SRD5A1, OMD, IL15, CORO1C, ACSL4, STYX, UGCG, INPP5F, ADSL, AKT2, ABCB4, QRSL1, CEACAM1, THOC1, PPP1R12A, BRCA2, RXRB, LGALS9, GCNT1, MAPK8, BCL10, CLCF1, GNAI1, FAS, ECE1, NTRK2, FGFR3, EPHA3, CD34, SLC9A1, ATG9A, LMOD3, NOL3, MRPL47, CEP135, AQP1, KIF20A, CIB2, CPNE9, TBX18, UBB, IL20RA, XRCC2, ELL3, LMTK2, ANKRD17, LEF1, SNX14, SMARCB1, FOXH1, IMPA2, SUCLG1, TMSB10, RHOA, CCL13, ERCC8, ATP13A2, JAK2, PHKG2, UEVLD, CTSZ, LPGAT1, RBM25, TNNI3K, MYLIP, RPL27, SKIC2, MCCC1, MTX1, BCAS3, SLC22A11, FKBP6, IMMP2L, PKD1, RBBP4, ERCC4, NOTCH4, ZBTB7A, SDCBP, TMEM63A, ALAS1, FFAR1, HMX3, PDE8A, MUSK, CD83, PTK2B, TSPO, HDAC8, RPS6KA3, ATP1B2, COX4I2, DGAT2, TMEM65, AZGP1, C1QC, OTP, UBAP1, SART3, PRPS2, TXN2, NDUFB3, TTLL12, ROPN1L, MFAP5, PIGC, WNT3, KCNG2, DNMT3A, LDHA, MGAT2, INCENP, DUSP7, AFF4, CAPZA2, FANCD2, NT5C, FANCG, COX7B, ADD2, DSG1, NDEL1, ERCC3, TMEM108, DYNC1I2, HADHB, GNE, FANCA, ITIH4, BRD2, PACS2, SYNE1, ALMS1, USP46, SMAD4, MAP2K2, GPR55, PDZK1, AXIN1, MLYCD, HOXB2, ALAS2, S100A9, PIK3R5, BNIP3, CRX, TBC1D24, PRKAA1, TGFB3, NKX3-1, CYBA, MMP2, CASP3, DYNC2LI1, POU3F2, HGD, MARK2, FOXB1, MMAA, DVL1, KCNJ14, STX2, MAPK3, HERC2, NCF1, CDKN2C, GREM1, NUDT11, ST8SIA4, PEX1, C12orf57, KLHL9, POLR2L, PLCL2, MMP14, IFNGR2, NME3, TRPM4, PTPRQ, KRT20, SLC8A1, DEAF1, WNT11, HLA-DPB1, CCDC40, TBK1, STAC3, PAQR7, STIM1, FGB, PGK1, FZD7, PEX7, OTUD6B, SORCS3, PITX2, PIK3C3, STK36, AKR1C3, NCK1, ABCB7, ZFYVE1, IDH1, STX11, HSPG2, DBNL, SPG7, SYNJ1, CRB2, VANGL1, MCOLN1, ELK1, PKP1, ALDH1A1, ATF7IP, SLC15A3, DKKL1, VAV2, TP53, SOSTDC1

Column: 12920_2022_1306_MOESM3_ESM.xlsx-GO_gene_sets_used_in_the_GSEA-Unnamed_67
Caption: Additional file 3. GO and KEGG gene sets used in the GSEA
Genes (1818): NBN, LTA, GK, AIFM1, PSMA5, TGFBR2, PDE9A, PPP1R3B, TSSK4, HLA-DQB2, PLEKHJ1, NRGN, RP1L1, MEN1, HSPA1A, MIF, EDN1, CYP19A1, CLIC4, PIK3R1, AP1M1, LPP, DGKD, TMEM37, RARB, DNAH1, VPS28, MAK, OMG, DPM2, FCHSD2, DDI2, PLA2G6, ERC1, TAF12, TBP, SRPK2, CACNA1B, CAV2, STIM1, MRPS21, EHD3, JAK1, PTPRO, RALGDS, TAP2, ADAMTS10, PPP2CB, SHMT2, HSD3B7, MITF, ALG14, STK4, KPNB1, MYO1F, PEX7, PIGM, ADIPOQ, GNA11, IL1B, GATAD2B, PTCH2, KCNMA1, ACP5, PAFAH1B1, FOXP1, FHL2, CFAP418, TP53BP1, SLC1A4, SMARCC1, ATP6V0D1, SLC2A1, OVGP1, TYRO3, NDUFB8, TRAPPC6B, SCARB2, SHOC2, VDR, CCL5, RAD23B, ATP9B, SLC7A7, CCNA1, NDN, MAP1B, LBP, TAF1, CDH23, TRPS1, CHRNG, CRAT, CNOT2, ECRG4, IGSF11, SMO, MEGF8, DAG1, LRPPRC, FXYD6, JAG1, KIFAP3, SMAD4, MYO3B, IL12A, GATA5, RPS6KB1, SEMA5A, GPR161, TSGA10, CDAN1, PARK7, SERPINH1, UQCRC2, MAX, ITGA7, TTLL11, PIK3C2B, NR4A2, COX4I2, WNT11, FEZ2, DEAF1, DKK1, XRN1, ARID5B, TSPAN12, OR8J1, ITGB1, MCCC1, HDAC10, SPATA7, FOXF1, NNT, SOX10, PTPN23, LBR, STYXL1, TXNL4A, SPIRE1, TUBB2B, TREX1, COQ9, PIK3C3, FAIM, SPI1, LEMD3, PSMA4, OR7A17, SETX, MKLN1, CRB2, ATP2A3, TRAF3IP2, FLT3, PLK1, SLC7A8, ZC3H12A, LMNA, MAPRE1, STX11, MMP14, CAPN2, RNF14, PRSS8, SEMA7A, MAP2K4, RFWD3, ORMDL3, FOXJ1, IQCE, PAX2, PHYH, SYT11, FAM111B, FXR2, NR2F2, NOTCH2, GABRB3, APH1A, APP, CAMTA1, C2, CCL23, MIA3, STIL, ALDH8A1, FOXF2, SPAG16, SCP2, ABHD5, ERCC5, DCPS, CD55, ORM1, CSDC2, RORA, PRKAA1, HIRA, PPP1R12A, GCG, XRCC2, ACVR1B, TSC1, ATP8B1, SAA1, ITIH5, FER, HPS6, STX2, EP300, RECQL5, PCSK1N, PCYT2, PSMB4, GNE, ACIN1, SOX4, SMAD7, TRIP13, LPA, TSC2, NEB, IRF6, HSPA6, DVL3, STXBP1, EVC, ADA, MAGEL2, C4A, PAK2, DNM2, CHMP2B, UROS, DHX15, AVP, BNIP3, COL11A2, STK11, C9orf72, ATAD3A, HOXD13, HTR2A, GAL, TRAPPC6A, FBXL15, IFIT5, OGG1, GGA3, NKIRAS2, ANLN, USP48, TPCN1, LPIN1, RIC8B, PDHA1, CCDC6, CSH2, POMC, DNAI2, PARS2, UGT2B28, PRNP, PACSIN3, NUP85, ESR1, DLL1, FCGR2B, LRCH1, ANXA6, FOLR3, LRRC47, LIG4, NFYC, RXRG, ELF2, BCS1L, MNS1, TNXB, IMMP1L, HLA-DQA1, DUOX1, SON, MECP2, SERPINE1, DLST, AP3D1, KIF5B, USP14, RERE, EGR3, NFE2L2, CYP2C19, FGF13, SRCAP, RAC1, PLOD2, NDUFS3, SNAP29, ESPL1, RB1CC1, GGCX, STK40, PF4, LRRC8A, MYBL2, MYO10, CD80, TMEM38A, INSR, PTDSS1, TNFRSF13C, MYO1C, MBTPS2, CYP11B2, SLC18A2, DGKQ, OFD1, PTPN11, HLA-B, PTGFR, ATP6V0A2, ACACB, NUP43, KLHDC8B, SRF, SMN2, LDLRAP1, MEFV, SLC9A2, FFAR2, OBSL1, PRKCE, NUP54, BGN, CDC37L1, OTUB2, ACTN4, CNOT4, WDR45, RAD9B, TFAP2A, CTTN, PDXP, FANCE, PKD1, MRPS7, DST, STT3B, CALB1, VCL, CDC20, P2RX1, CFLAR, SACM1L, SLC7A9, PEX12, COMMD1, CPS1, CHD2, ACADVL, CUL3, HBG2, PPIL1, PDLIM1, SDCBP, FBP1, GNAT1, DNAH10, IMPA1, SMAD1, ITPKB, SASS6, SLC45A1, ARIH1, ATP2B1, IDH3G, RPL5, MPL, MYL1, MERTK, SPRED1, MRPL47, KCNH4, FLI1, SLC25A10, TMEM63C, IL4R, MCM5, VAMP2, ST8SIA1, PLA2G4A, POP1, ZDHHC21, TM2D3, ELOVL5, EXOSC4, PREPL, TP53, GDPD1, NRCAM, FKBP1B, TYMS, SMARCD1, CRADD, PSMD10, ING2, TNFRSF9, NOS1, ITGA5, ALOX15B, MTHFD1L, MTFMT, EPB41L1, LRRN3, NOX1, ACVR1, ATP6V1G2, CCNB1, IL23A, LY6E, KCNJ10, TMCO1, RHOA, POLG, RPA1, HSD17B4, KCNAB1, SLC30A8, PSAT1, CX3CR1, PAQR8, ADAM15, FANCC, TRIB3, ITPR1, SRD5A2, TMEM107, RSPRY1, AGPS, SLC25A4, LETM1, SIRT6, POLR3A, RPS24, MAPRE3, QPCT, FGFR3, DOCK5, BAIAP3, JMJD1C, CLN8, PIK3CA, VAC14, PEX6, EXOSC9, TTN, KIAA0586, CCL4, CD86, ZCWPW1, SMPD3, SEMA4A, SLC35D3, PLAU, RPA2, PDYN, ACOX1, ABCC9, ATP8A2, NUP37, FAM111A, USP8, HTR3A, ELOVL3, ZNF41, FUT8, SWAP70, TBK1, RHOG, CD74, GUSB, PSMD5, LUC7L, SMARCE1, SPEN, RNF13, XPA, SNTA1, DOCK2, HLA-DRA, PRKAB1, FKBP10, PDE4D, STX19, EBP, FBN1, NCF1, IRF7, POF1B, PSMD12, NTRK2, AAAS, SNCA, FKBP1A, ENSA, SKIC8, SMURF2, TBXAS1, AP2A1, SLC39A4, UMOD, CLCF1, PTEN, NUPR1, NOVA2, RBBP7, CELSR2, SEC24D, ARG2, GPNMB, PARN, SMARCB1, DPF2, SPRY4, NLGN3, PSMB1, CRLF2, DCXR, ELK3, PFKP, PTPN5, PRPF4, AUH, MLYCD, GAA, EZH2, BCL2L1, ISG20L2, LMOD3, CNTN4, CHST3, CACNA1A, H6PD, SMC3, BECN1, RPS13, SHH, MCM4, CDKL5, CXCL6, ALG8, COQ2, COG7, SMARCA2, NF1, KLHL3, RTN4, STXBP2, MFAP5, NDUFA1, SLC25A19, RPL30, ALDOB, ACTB, LARP7, IL10, CAV3, SRY, FLNB, BCAM, RDH14, STX17, RELN, PROS1, SLC12A8, SLC1A3, TCTA, NARS2, CXCL11, MAF, EIF1AY, DDX56, ARID2, TGFB3, CYFIP1, CTCF, SLC2A9, TRIO, DMD, HLA-DPB1, RXRA, ANK3, DVL2, OR1J4, SLC17A7, LTBR, PPWD1, TAC3, MCEE, PTPN1, ITGB2, SLC12A9, HOXA5, SLC1A2, GPC4, DUSP2, NHLRC2, ERCC3, MMP2, F8, RAP1B, KRTAP13-3, NUP88, MYBPC3, NIPBL, STX10, PGM1, TMEM106B, MRPS35, DHX37, FAT4, VHL, SOS2, COL9A2, CBS, TGFB1, MRPL38, RPS26, HDAC8, PROC, FFAR3, GLRX, TAPBP, MKKS, ALG9, PPIA, XYLT2, HECTD1, IFIH1, RNF152, KCNK16, SPP1, NME4, PKHD1, SLC22A13, SLC35A2, JAM3, B4GALT2, EPHA1, MORC2, SLC25A24, SLC6A4, ORMDL1, GNAI2, RPS4Y1, RAD52, ZMPSTE24, ADCY4, PICK1, NDUFB10, GNAI3, BTC, USP9X, SLC16A2, CCR6, IFNA16, EIF2B1, STX16, IRS2, TAOK1, ARHGEF2, ALDH2, CAMK2B, HELLS, RAD21, LIME1, PKP1, KIF1B, ARMC9, MRPS14, ADAMTS1, CD207, HADHA, HRH1, DNAL1, THBD, IL2RA, GLP1R, FBXO22, KRTAP5-11, ENTPD4, RNF20, AMFR, HLA-F, WDR19, P2RX5, DRC4, DSP, ZNF365, GDF5, MME, FBXL3, IL7R, COL5A1, STAT3, DYRK1A, FOXP3, PMM2, ZNF207, IFNG, ATM, F9, RAB11A, LARS2, INSIG1, SLC24A2, LMX1B, GPC3, MINPP1, SLC29A1, ACTN2, ARID1A, LATS2, PYGM, KRTAP10-9, BAK1, DHX36, BMPR2, HSPA1B, CBL, SLC23A2, EIF2AK2, ANXA1, RHBDD1, PDCD4, CD47, ISCA1, F2R, FGF20, ATP6V1B2, CD63, EPB41L5, TSLP, GNB4, PFN4, PFN2, PTPN6, PLEKHM1, VEGFB, HLA-DPA1, HOXB3, SOS1, C1R, RUNX2, PKD2, ATP8B2, KCNJ14, PSMD1, FXYD2, CLCNKB, PSMD3, GNB1, ACSL4, FANCG, CCL21, PLCE1, JUP, WNT10A, FH, PASK, PRKCA, PIK3CB, DALRD3, RSL1D1, TINF2, PSME4, CREBBP, AVPR1A, ST6GALNAC3, SCN7A, MYB, SPTBN2, TRPV4, CDC6, SMURF1, RPL32, TMEM43, NRP1, PYCARD, CYP21A2, SIM1, ACAT1, ABCA1, GRIA2, STAC3, ZNF408, POU3F4, TSPYL2, BLOC1S2, MYF6, STOML2, GSN, ST6GALNAC5, USP47, TNFAIP3, HES5, MRPS26, CHAT, ITGB7, IGFBP7, CCND2, GNAQ, PHACTR2, PLEK, ST7L, SUZ12, BIN1, APOBEC3G, TFAP4, PAK6, EMD, MYOD1, ARL2, RPL4, TFB1M, KCNB1, GOLGA4, CCNB2, RPS28, NDUFB5, SACS, FZD2, FBXW11, B4GALT5, CCR2, RGN, KLHL7, RREB1, XRCC1, CTSS, RAB12, RIMS2, PRKCZ, PSEN1, RPLP0, SNX19, CHD7, DPY19L4, KLHL9, PPP1R9B, UBA52, CYB5A, LETM2, HAAO, PSMA3, SIRT1, GSK3A, IFNA8, SLC25A11, RIOK1, GUCA1A, MYCN, NCSTN, GPR6, HINT1, SV2B, CASP2, TRAF7, MARVELD3, DICER1, NUP188, SPG21, COQ7, DRD4, PON2, CYLD, NUMA1, UBTF, ACTR10, AURKA, CTSZ, NEK2, SMOC1, HMGB1, DBNL, BAX, ARMC2, IFT172, TTLL1, SBDS, SMG5, PPP3R1, HSF1, PARD6A, SLC25A3, MNAT1, ERCC2, MASP1, STYX, NDUFV1, IFT20, SEMA3A, GNRH1, NDE1, NR1H2, ABCB1, ARG1, FXN, EVL, ANXA2, TGDS, DPPA3, GOLPH3, PEX1, ATP1A3, CIZ1, ATP7A, DIXDC1, C3, TMEM67, RASGRP1, CDKN2C, TWIST1, LCN1, IFT81, CYBA, MAPT, SSR4, SLC9A3, LRRTM3, RPL18A, ZBTB32, SDHA, MTMR2, HLA-DRB1, SMARCD3, HRAS, ARSB, GDPD3, LYN, OSGEPL1, TOP2B, USP27X, DPYSL2, DNMT1, COXFA4L3, IARS2, MAPK1, CNTNAP2, GRB10, EEFSEC, TRIM8, SLC6A11, RFC2, ATP13A2, YAP1, FBXO2, KCNE1, MYH3, IFT80, LIPH, SH3GLB1, DCLRE1C, COPG2, ACVR2A, LILRA5, PTK2, BCL9L, MYO1E, TBCC, HNF4A, MTF2, MED12, ERCC8, SRP54, TNFRSF10A, POLDIP3, GPX4, RNASEH1, CALM1, HCCS, PIGF, NXT1, MAP1A, COL7A1, KIF22, MRAS, RAB21, NRAS, CYP2W1, GDNF, PLXNB1, TMEM39A, FBXO10, OR51F1, CTSH, ITGB3, GLI3, EFNA5, LIF, ALKBH4, SNIP1, GPC6, WNT3, COL11A1, ATRX, SEC61A1, SIN3A, ENG, PYCR2, NOTCH1, ARHGAP26, BAZ1B, IL6, RNF168, USP42, TNNT3, NTSR1, SH3PXD2B, FGF3, PENK, PSMA6, ESRRA, NGLY1, GMPPB, LMNB2, LAMB2, VPREB1, SPPL2A, SEMG1, FOLH1, NASP, CXCL12, LDLR, CD19, LAMP3, CTNNB1, TGFBR1, COL6A1, S100A9, GP1BB, PIGN, CASC3, MAPK8IP1, GDI2, DIO3, NAGA, PDGFRB, EEF1D, ANAPC1, GCKR, GABPA, NDRG4, DPAGT1, ANAPC11, RET, S100A8, BMP6, PRKDC, MLH3, TIMP1, DLX3, TNFRSF21, MAN1C1, FOXE3, ARNT, TBCD, ADRA1D, PER1, SNRPN, ABHD12, FADD, SMAD3, MRAP, UPF3B, TMPRSS3, CASP10, HBEGF, OSGEP, BTG2, NUDT2, TEAD2, SLC4A5, HMMR, DRC2, WDR81, GLDC, PDK3, CRK, ICOS, GLUL, FUCA1, WDR73, MAFB, IL33R, TPM3, DNAH7, RNF126, AGPAT2, KRT20, PPID, RUSC2, CNTNAP1, EXT1, SDHD, GLRA1, COL2A1, FGFR4, POFUT1, GMNN, GTF2B, HSPG2, TERF1, GPR143, SFI1, EFNB1, PURA, AKT1, DKK3, SLC7A5, DNAJB2, ELAC1, ODC1, KCNK9, AZU1, NDUFB6, ERBB4, CD200, KIR2DL4, IDH3B, DAZ2, FAM20C, ABCA2, ASCL2, FANCD2, NLRP3, SETD1A, SLC4A2, ENDOG, PCSK4, PSMA1, ASXL1, NEK10, FURIN, EXOC8, SFRP2, RLBP1, SLC4A8, EFNA1, KMO, PCDH19, CLDN3, ACSBG2, FHOD1, DDX3X, TBC1D20, PLCH2, CDT1, BRAF, ELAVL1, APOBEC3B, PAX4, SMARCC2, ELOVL6, PLD2, POM121, BMPR1A, SERPINB5, RIPK2, HLA-A, UBE2N, COL1A1, TUBG1, IFT52, UNC13A, TFB2M, CLASP2, YME1L1, MYH9, CCL3, CRNN, ETFDH, ENY2, GDF3, GRIN2A, ASCC2, MPO, PARP15, GATA4, MEF2A, ETS1, BCL6, BCL11B, CPSF2, GATA1, VWF, SERPINB1, BLOC1S3, CXCL9, RHOT1, MGST3, G6PC3, MTBP, ZFAND1, RAPGEF1, HSP90AB1, PCNA, SMARCAL1, UBE2E2, PLSCR1, NPAS2, PDCD1, POU5F1, CAT, ALOXE3, NADSYN1, LUZP1, PRKAR1A, TCF4, TERT, KCNK10, HDAC1, FANCM, SREBF2, COPB2, PRDX1, SLC4A1, SAXO6, PHLDB2, FARP2, TBL2, BMP7, MAST2, EPX, APOBEC3A, NFKB2, OR2AG1, WT1, PPP1R9A, STAT5B, GBP2, FBXW7, ZNF276, CPEB4, PEX3, TUFT1, APC, SLC12A6, IL10RB, EGFR, ITGB1BP1, MAP3K1, ATAD1, EPS8, EGF, HSD17B12, CFL2, DCTN1, RPS15A, TTK, CASP8AP2, FASLG, GOT2, CHMP4A, CTDP1, RDX, MN1, IFT122, MSX2, ERF, CSNK1E, BCR, STYK1, TFG, HNMT, PODXL, TRIP12, RRS1, CRYBA2, TFPI, GRIA3, PLSCR3, HGF, HP, BMP5, ANKRD11, HACE1, ABCC6, MYLK, NTRK1, GFRA3, HMGB3, ASPSCR1, NSL1, ACOT1, PPP1R3F, TSPYL1, PAK1, EIF4EBP1, HSD17B1, ANAPC2, SMAD2, F5, KLRC2, NDUFA9, SEMA4C, SLC30A1, CCDC47, CNOT6, SLC5A3, RRAS2, SETBP1, BMP2, CCL25, PTRH2, SEH1L, BRS3, ENO1, MT1H, NCAPG2, SNX14, SCN4B, RAB11B, AGGF1, DNM3, GRIK2, UPP1, ISCU, ALDH18A1, PDGFD, STX1A, IL18, SLC20A2, TRPC1, GPHRA, PTPRS, DYNC2H1, PEX13, MUC16, AQP3, FES, HMGCL, GPBAR1, PPP3CA, STAT2, ADRA2A, CCM2, G6PD, FOLR2, ZIC2, CALR, MAP3K7, BID, LTBP3, PRELID1, RRM2B, LZTR1, CDH2, CHMP4B, TLN1, GALE, TNFSF4, HLA-DQB1, FBXW8, CNIH2, CFH, ILKAP, STMN1, SCN1B, TBC1D10C, KRT3, MORC1, TRIM68, CXCL10, CUL7, SERPING1, NOC2L, CROCC, EXT2, UCHL5, WDR54, E2F1, FCGR3A, TPM2, SCCPDH, CBFB, WNT7A, RNASEL, BCL2, GTF2H5, FTO, NUP62, ZNF335, LGALS9, PDGFA, POU2F2, KRAS, FPR1, RUNX3, CNBP, F8A3, IMMP2L, SASH1, RSPO2, SSH2, YY1, ATXN1, DDOST, PRMT8, TLR9, LRRTM2, RAE1, SKI, MYO9A, NEGR1, TWSG1, MYOC, CCNT2, CDH22, FCER1A, PYCR1, MKS1, LAMA2, ABCB6, NF2, CCNH, ACOX2, IGF1, OPA1, MEF2D, CHRNE, RAB3GAP1, FANCL, CCL19, PIGV, STAC2, TIAM1, ATP1B2, SNAP25, HK1, KCNK1, STAR, KLK7, EFTUD2, CLN6, PHB1, RAB27B, TRIM32, GTSE1, TRIM67, CLIC2, PTPRN, KEAP1, BRIP1, MTFR1, INPP5F, DGCR8, RPL18, TNC, FGF1, POLR2B, PVR, POMGNT1, PPARG, LYZL6, SP100, HEY1, MAN2B1, PTPN2, SLC15A1, ELN, GOLT1B, DSC3, P4HB, CALM3, ARHGDIA, PXN, EIF2AK1, PRKAG2, TUBB, NHERF1, GAS1, BIRC2, PIGY, RBCK1, MYO5A, VPS11, CCDC8, DAPK3, PRKCG, NPHP4, CEP152, CDC42, ESPN, P2RX3, LMBR1, CBX5, KCNJ2, RGS2, LDHC, TRDMT1, MRPS18A, DNASE1L3, GNL2, HIVEP2, PEX16, NLGN1, ING3, PSMB10, AQP1, GATA2, GTPBP4, WWOX, ROCK2, RAB18, PEX14, ARRB1, ARFIP1, TCN2, USP24, AIP, BCOR, MEF2C, RAF1, IL12RB1, CD53, CD274, FKBPL, PORCN, PPP2R2B, BTK, ARC, NEUROD2, SH3PXD2A, DKC1, ARHGAP24, IDUA, CCL16, VCP, PLAA, TMOD4, SRMS, PKIA, MYH6, DNAH5, PPA2, NME2, TNNT2, SNRPA, ASAH2, ALPL, MKNK2, CHRNA9, SIX5, LGALS3, GSPT2, SLC44A1, CENPE, PRKCD, CAPG, NDUFB3, NBL1, GPX1, LRP1, WDR26, PHOX2B, EPHA3, BRSK2, COL4A1, RFX5, TNPO3, TOR1A, PLD3, ITGAV, RFPL1, PSMF1, NOL6, TRAK2, CCDC40, CHMP2A, RSAD2, PPARD, PRKACA, GABRA2, PRDM9, ATP6AP1, SLC25A22, SPHK2, ERCC6, GALC, RB1, DHX30, TK2, MAPK15, GHSR, RPS3A, DDX5, IQSEC2, DAXX, AKAP9, CTLA4, VPS4A, SH3RF2, ENPP1, SPAST, GSTP1, SLC39A10, TRIM24, DUSP18, PPP2R3C, SLC37A4, TARBP2, TXN, FDFT1, CROT, COX5A, RPL27, GJA5, DYNC2LI1, ATXN2, DHCR7, ADAMTSL2, PANK2, GRB2, MRPL55, EHMT1, INPP5E, EXOC7, GOLGA2, CD28, PSMC4, LCK, RYR2, KCNQ1, KPNA2, APCS, UBE2A, CDH26, HDAC9, SP1, FZD5, CRX, SLC39A8, GALNT2, FGF17, TSPAN7, OVOL2, THBS4, ABR, DDAH2, PSMB9, ELAVL4, OGT, ALG11, CEP192, CD81, FRZB, IL33, RAD51C, GM2A, MAPK3, CDKN1B, EXOC1, ZBTB7B, IDH2, CTBP1, NUP107, MGMT, ZNF683, NCBP1, ARX, SMARCA4, CAV1, SLIT2, PPP1R15B, NFAM1, CACNG6, ATP1B3, ATG5, OR10J1, BAIAP2L2, TBX22, LEF1, RANBP2, BACE2, LEP, PHKA2, DNALI1, REV3L, PRPSAP2, SCNN1B, GFPT1, SFRP1, INPP5D, GBE1, ABCB4, SCN3A, RBM3, P2RY1, PTPN22, ELOVL2, P2RY6, TMEM64, DOCK10, MCTP2, MLX, SLC9A7, PEX26, CLDN17, ATXN3, ARRB2, MMP8, PHF8, HCN1, TBPL2, GSTA3, MAPK11, SYMPK, TCF20, CA4, RUFY1, VEGFA, MMP19, ENTPD5, MRPL34, CCL8, KCTD7, CD36, ANTXR1, BRF1, TRIM37, UBB, PINK1, LMAN1, IGF1R, HBB, LCAT, PSMB6, HYAL2, FGB, NUDT15, ANK1, ALS2, TNFSF18, CYP2U1, DBN1, KLHL12, BRCA2, TJP2, LIPT1, EDNRB, ITGA3, TNF, TRAK1, ST8SIA6, PIP5K1C, ZC3H8, GABRG2, CAD, SETD4, KCNQ3, BBS2, WNT2B, CD4, IFIT1, HERC2, INS, BBS4, SOX18, DCC, BNIP3L, RPGRIP1, GLRX5, SCARB1, OR4F3, TFDP2, GLI1, CASK, TPM1, TIPARP, EIF2B2, MDM2, SMARCAD1, ABL1, SYNE2, JAM2, PITX1, BACE1, MS4A1, CACNG4, HSPA5, RAD51, SLC8A1, SYT12, CAMK2G, WNT10B, FLNA, LIMK1, JAK2, AKT2, LACTB2, PMP22, ADD3, RIN2, HSPA2, PDK2, SEC63, MGAT5, CTTNBP2NL, FEZ1, NDUFAB1, GRIN2B, WAS, RBBP8, GSTM2
